Paper: PMC9702068
Gene lists read by software from the paper's tables and supplementary files (Rummagene). Names were converted to human gene symbols, whatever the organism studied; row order is not kept.

Column: fonc-12-943945.nxml--Gene_symbol
Caption: PIK3CA and FLG showed statistically significant differences between the high- and low-risk groups ( **Table 2**)  Differences in mutated genes between high and low risk groupsTP53TTNFAT1CDKN2AMUC16CSMD3PIK3CANOTCH1SYNE1LRP1BKMT2DPCLONSD1DNAH5USH2AFLGCASP8PKHD1L1RYR2XIRP2
Genes (20): CASP8 CDKN2A CSMD3 DNAH5 FAT1 FLG KMT2D LRP1B MUC16 NOTCH1 NSD1 PCLO PIK3CA PKHD1L1 RYR2 SYNE1 TP53 TTN USH2A XIRP2

Column: DataSheet_1.docx-4-Gene
Caption: Click here for additional data file
Genes (15): ALDOA ANXA2 CDKN1B CXCR4 HK1 HS3ST1 HSPA5 LDHA LXN P4HA1 PCK1 PGK1 SRPX STC1 STC2

Column: DataSheet_1.docx-5-Gene
Caption: Click here for additional data file
Genes (6): CDKN1B HK1 HS3ST1 PGK1 SRPX STC1
